Paper: PMC11011991
Gene lists read by software from the paper's tables and supplementary files (Rummagene). Names were converted to human gene symbols, whatever the organism studied; row order is not kept.

Column: ijms-25-03953.nxml-Table_1-mRNA; ijms-25-03953.nxml-Table_2-mRNA
Genes (18): ARHGEF5, CDH13, CTTNBP2, DSG3, ERBB4, GPM6B, MMP1, PAX7, PTN, ROBO2, SEMA3E, SERPINB5, SLC4A4, SNAI2, SVBP, TIMP1, TP63, VSNL1
